Gene lists read by software from the paper's tables and supplementary files (Rummagene). Names were converted to human gene symbols, whatever the organism studied; row order is not kept.

Genes (355): TP73, SPDYA, FGF10, BBC3, TWIST1, PMAIP1, RTEL1, FANCB, GINS2, KMT5C, PRDX4, CCNB2, APLF, FMN2, ATAD5, BLM, TICRR, RNASEH2A, PRMT1, DOCK2, BIRC5, CDC7, PALB2, MET, WNT3A, RBL1, CXCL2, NUP210, PHLDA1, POLD2, AKAP6, C14orf39, FMO4, FEN1, CSNK1E, PLK3, TOM1L2, NELFCD, MEF2C, RPA4, BATF, CENPE, GSTA2, CDK2, PLK5, SKP2, ADAM11, DNA2, TP53I3, ADAMTS1, CDC25B, PCSK5, CHAF1B, NUP37, SERPINE2, EPHA1, ANKLE1, TONSL, RUVBL1, CDC45, SAA1, PIF1, KPNA2, SSBP1, CCL3, ALKBH2, CNN1, SERPINB2, PIK3C2G, RAE1, E2F7, MIF, HSPB8, ACE, DONSON, RBP4, FOXN3, AURKA, CASP7, FIGN, CTLA4, ARID3A, AUNIP, WNT3, BRCA2, PCLAF, GTSE1, CDK4, WNT11, ADAM12, TFAP4, FIGNL1, CDC25C, PAFAH1B3, MT1X, IGFBP1, NAP1L1, FOLH1, TFDP1, CDKN1A, CGAS, PLAU, COL3A1, BRCA1, RHOD, BCL2, MAPT, CCNA1, CDC20B, CHAF1A, CRABP2, MAPK10, MCM10, SCD, CYP39A1, NUP155, CCL13, TCF7L1, MAPK15, NDRG1, MMP7, RFC3, WNT2B, CCL28, PDCD5, SPRED3, NONO, BCL2L12, ORC6, SKAP1, TPM1, CCDC13, AXIN2, KIF14, LOX, CKS2, AEN, FBLN2, FBLN1, MCM8, MASTL, EME2, SESN2, CD44, ADH6, CHCHD6, KIFC1, SMYD2, SLC31A2, FANCG, SUV39H1, NTHL1, FOSL1, CRYAB, BRAT1, SLX1B, SPATA22, BCL2L1, DDIAS, SHLD1, CDK1, HMGA1, PPP1R14A, PARPBP, ORC1, CCND1, MACROD1, CLSPN, CBX2, MCM7, CBX4, EXO1, WDR4, MPP3, PRRX1, RNASEH2B, NEIL3, CENPF, ALDH3B2, PIK3CG, FANCD2, FOXM1, KRT13, MT1H, POLA2, CIDEB, RIT2, RAD51AP1, CCNA2, RAD54L, TCF7, CLEC4M, CHEK2, ACD, PRKDC, TDP2, PSMA7, MSX2, PIERCE1, IL16, CCNE1, IGFBP3, MCM3, DSC2, RAD18, EME1, RFC4, ATR, SOX4, SYNC, ESCO2, SMC1B, IGF1, RAC3, XRCC2, PCNA, CYP19A1, BID, UHRF1, MYBBP1A, LIG1, SLC6A1, HUS1B, CHL1, OTUB2, LIPC, POLA1, MSH5, TERT, CDCA5, FANCI, CNTD1, NPM1, NUP43, MC1R, RBM24, MAD2L1, EREG, PRELP, SLX1A, PTTG1, LDHD, PPA1, RAD51AP2, DLX4, ANKRD1, MOK, ATRIP, CBX8, CCNB1, MCM4, DDX11, FAS, CDC25A, RAD54B, GINS4, HMGA2, POLQ, EYA2, CYBRD1, TIPIN, MCM6, CDC6, FGFR4, FANCA, POLG2, EVI2A, LEF1, POLB, CHTF18, WDHD1, WNT5A, DTL, MYC, NUDT1, AKAP12, ABCC1, PDE3A, MAD2L2, PPP2R3B, CBX3, PAXX, DDIT4, BLK, SLCO2A1, MSX1, CSF2RB, CXCL12, TRIM28, APBB1, FADS1, TOP2A, PBX1, S100A11, ACTR5, LCN2, AHCY, EYA1, RUVBL2, RRM2, WNT7B, IER3, WNT2, CDCA7, RDM1, CRHBP, NUP107, TRIP13, FGF2, EEPD1, CD209, CLU, TNFRSF10B, ITGB8, PRKCG, CD36, BRIP1, TREX2, RFWD3, TMEM161A, PRKCB, MCM2, RPS6KA6, TIMELESS, GTF2F2, POLD1, NUP58, FBXO5, CEBPB, SOX9, PLK1, G6PC1, PSMD14, PGR, POLE2, MCMDC2, CCNL2, USP51, NUPR2, EEF1E1, HMOX1, CHEK1, ZRANB3, SGK1, MMS22L, MRPS26, CXCL8, QPCT, UBE2T, E2F1, RECQL4, SNAI1, PSMA8, PTGER4, CDKN2A
Column: 4952812.f1.docx-0-gene
Caption: Table S1: differentially expressed DNA repair genes in CRC specimens from TCGA datasets  Click here for additional data file

Genes (39): IGFBP5, MYH11, SFRP2, COL8A1, FBN1, CALD1, MMP2, POSTN, SPARC, COL1A2, COL5A2, COL3A1, COL12A1, ASPN, CNN1, FN1, COL1A1, GREM1, FNDC1, TNC, DES, LUM, COL5A1, THBS2, ANTXR1, VCAN, MGP, SULF1, C3, SPP1, COMP, COL6A3, INHBA, COL11A1, BGN, MXRA5, COL10A1, AEBP1, SFRP4
Column: 4952812.f2.docx-0-Gene
Caption: Table S2: 42 differentially expressed genes between high SLC6A1 expression and low SLC6A1 group from TCGA datasets  Click here for additional data file

Paper: PMC8889403
